Paper: PMC7576003
Source: Rummagene, which extracts columns of genes from supplementary tables. Genes are given as human symbols even where the study used another organism, and not in the table's order.

Column: atm-08-17-1082.nxml--Target_Gene
Caption: competitively bind with miRNA139-5p and might form a ceRNA network with HMGB2 (Figure 5G, **Table 6**)  DEmiRNA-DEmRNA pair predictionsHMGB2ACACASCDDEPDC1TNFAIP3CALM1LAMC1TGFBR3SCARB2GALNT1LRRC2FSTSORBS2DUSP14FOXC1RRAGC
Genes (16): ACACA CALM1 DEPDC1 DUSP14 FOXC1 FST GALNT1 HMGB2 LAMC1 LRRC2 RRAGC SCARB2 SCD SORBS2 TGFBR3 TNFAIP3
